Paper: PMC12049842
Gene lists read by software from the paper's tables and supplementary files (Rummagene). Names were converted to human gene symbols, whatever the organism studied; row order is not kept.

Column: mmc1.pdf-0-Gene
Genes (6): AR, CYP11A1, FSHR, HSD3B2, IL18, IL1B
